Paper: PMC12769533
Gene lists read by software from the paper's tables and supplementary files (Rummagene). Names were converted to human gene symbols, whatever the organism studied; row order is not kept.

Column: 10238_2025_1990_MOESM1_ESM.docx-0-PRGs
Genes (28): CASP1, PSTPIP2, IRF1, IFNG, RBCK1, CASP6, CASP8, TNFAIP3, GSDMD, MLKL, TAB2, TNF, PARP1, NLRP3, PYCARD, FADD, AIM2, RNF31, TAB3, MEFV, RIPK3, MAP3K7, RIPK1, NFS1, CDK1, TRADD, CASP7, ZBP1
